Gene lists read by software from the paper's tables and supplementary files (Rummagene). Names were converted to human gene symbols, whatever the organism studied; row order is not kept.

Genes (7): NOCT, PNRC1, WTIP, AJUBA, SAMD4A, YAP1, CCN2
Column: elife-88573-fig1-data1.xlsx-Figure_1C-Unnamed_0; elife-88573-fig1-data1.xlsx-Figure_1D-Unnamed_0

Genes (76): LSM3, MEX3B, DCP1A, EIF4ENIF1, EDC3, WTIP, TNRC6B, RC3H2, DCPS, BTBD1, PSMA4, EDC4, PNRC1, CNOT1, SAMD4A, LSM2, SQSTM1, NANOS2, MEX3A, TRIM21, MAEL, APOBEC3D, NBDY, TRIM71, AGO3, MOV10, NOCT, PATL1, YTHDF2, ZC3H12D, RBPMS, TDRD9, CNOT2, ZC3H12A, XRN1, AJUBA, DIS3L2, DCP2, CAPRIN1, AGO4, TDRKH, PIWIL4, PSMC2, RC3H1, CPEB1, PUM1, CARHSP1, CNOT9, BTBD2, PSMC3, CNOT3, LSM1, PATL2, CNOT8, NANOS3, APOBEC3H, SAMD4B, POLR2D, UPF1, PSMA2, LSM4, PNRC2, PSMA6, DCP1B, TNRC6A, LSM6, DDX6, LIN28A, DDX4, POLR2G, AGO2, LSM14A, CNOT7, PAN2, C9orf72, AGO1
Column: elife-88573-fig1-figsupp1-data1.xlsx-P-body_gene_siYAPTAZ_vs_siNC-gene_id; elife-88573-supp1.xlsx-P-body_gene_siYAPTAZ_vs_siNC-gene_id

Genes (6): CCN2, WTIP, NOCT, PNRC1, SAMD4A, AJUBA
Column: elife-88573-fig2-data1.xlsx-Figure_2E-Unnamed_0; elife-88573-fig2-data1.xlsx-Figure_2F-Unnamed_0

Genes (100): COX16, EIF4ENIF1, MARK2, MTFMT, ATP5ME, UBE2H, MRPL41, COA3, MRPL47, CYC1, MRPL16, RPUSD4, IRF9, ANKRD11, EP300, ARHGEF7, CENPT, MRPL13, FGFR1OP2, TPR, DCP2, PPP1CA, GADD45GIP1, SUPT7L, NDUFC1, SLC6A2, DYRK1A, EBF1, COX11, AMFR, NFYB, COA6, ITGB1, MLLT1, MRPS24, NDUFB2, GTPBP8, NLRC5, COX6C, MDM2, PAPOLA, MRPS31, HCCS, UQCRC1, MRPL39, CYCS, RBM42, RPIA, NDUFB9, LMNB1, MRPL46, YAP1, WDR26, LARS2, ZGRF1, PATL1, MRPL3, DARS2, MTERF3, RSU1, ZNF318, KCNG4, TNRC18, CIAPIN1, CNOT6, GGNBP2, PNRC2, MRPL20, MTG2, TLN1, DDA1, CA7, WWP2, SUZ12, CNOT2, CNOT6L, GFM1, MRPL15, PCNX3, CCNT1, PABIR1, XRN1, MRPS14, ACLY, COX6B1, IRX6, CES3, CAPN5, RANBP10, PRMT7, HSD11B2, DDX6, CBLN1, MRPL55, CNOT9, EDC3, HSF4, MED13, SDHB, DDX19B
Column: elife-88573-supp2.xlsx-Sheet1-Gene_Compound

Genes (12): NOCT, SAMD4A, PNRC1, DDX6, RBBP4, DCP1A, YAP1, AJUBA, LSM14A, WTIP, CCN2, CHD4
Column: elife-88573-supp3.xlsx-qPCR_primer-gene

Genes (6): GAPDH, CCN2, SAMD4A, AJUBA, NOCT, WTIP
Column: elife-88573-supp3.xlsx-ChIP_qPCR_primer-gene

Paper: PMC11268890
